Paper: PMC3491093
Gene lists read by software from the paper's tables and supplementary files (Rummagene). Names were converted to human gene symbols, whatever the organism studied; row order is not kept.

Column: v1.xml-Table_2-Gene; v1.xml-Table_3-Gene; v1.xml-Table_4-Gene
Genes (5): ABCB1, TNF, CYP3A5, CYP3A4, IL10
